Paper: PMC13501627
Source: Rummagene, which extracts columns of genes from supplementary tables. Genes are given as human symbols even where the study used another organism, and not in the table's order.

Column: 12977_2026_679_MOESM4_ESM.xlsx-Sheet1-Ensembl_ID
Genes (665): ABI3 ABLIM2 ACAA2 ACO2 ACOT7 ACP2 ACP5 ACTA2 ACTB ADA ADA2 ADAP2 ADGRE2 ADRM1 AGPAT2 AIF1 ALG1 ALG10B ALG5 ALYREF AMIGO1 ANKRD22 ANXA2 ANXA5 AP2S1 AP4B1 APBA2 APOBEC3A APOBEC3B APOL2 ARPC3 ARPC5 ARRB1 ARSA ASF1B ASPM ATAD2 ATP1B3 ATP2A2 ATP5F1B ATP5F1C ATP5MC3 ATP5MJ AURKAIP1 B2M B4GALT2 B4GALT5 BAK1 BATF2 BCL11A BID BIRC5 BLOC1S1 BLVRA BST2 C14orf132 C1QB C1QC C2 C4orf33 C5AR1 C5AR2 CALCOCO2 CALM3 CALR CAPNS1 CASP7 CBX3 CCNA2 CCNB1 CCNB2 CCNI CCR1 CCR5 CCR7 CD2BP2 CD300A CD38 CD44 CD48 CD70 CDC20 CDC37L1 CDC45 CDC6 CDCA2 CDCA3 CDCA5 CDCA7 CDCA8 CDK1 CDKN2A CDKN3 CDT1 CENPM CENPP CENPU CENPW CEP55 CFD CFL1 CHEK1 CHI3L2 CHMP5 CHST12 CIMAP1B CIP2A CKS2 CLIC1 CLPTM1L CLTA CMPK1 CMPK2 COMMD4 COMMD5 COMMD6 COPE COPS3 COTL1 COX5A COX6A1 COX8A CRIP2 CSNK1E CSNK2B CSRP1 CTSC CTSD CTSF CTSL CXCL10 CXCR5 CYC1 CYCS DBI DDX60 DHCR7 DLGAP5 DMC1 DNAJB12 DNASE2 DRAM1 DRAP1 DTL DUSP6 DUT DYM E2F1 E2F2 EDAR EDEM2 EEF1B2 EEF1D EEF2 EEIG1 EFHD2 EIF2AK2 EIF2S3 EIF3H EIF4B ELOB EMP3 ENO1 ENSA EPHB2 EPPK1 EPSTI1 ERAL1 ETFA ETV7 EXO1 EXOC3L1 EXOSC1 EZH2 FAM32A FASLG FAU FBL FBLN5 FBXO5 FCER1A FCER1G FCGR1A FCGR3A FEN1 FERMT3 FFAR2 FLT3LG FLVCR2 FOXP1 FPR1 FPR2 FTL FUT4 FXYD5 FXYD7 G6PC3 GAPDH GATA3 GBP1 GBP2 GBP4 GBP5 GCH1 GINS2 GLUL GMNN GMPR GNB2 GNB4 GNS GRAP GRN GSDMD GSTO1 GTF3C6 GXYLT1 GZMA GZMB GZMH HDGF HELZ2 HERC5 HIGD1A HINT1 HLA-B HMGB2 HMGB3 HMMR HNRNPAB HSBP1 HSD17B10 HSP90B1 HSPA4 IDH2 IFI27 IFI27L1 IFI27L2 IFI35 IFI44 IFI44L IFI6 IFIT1 IFIT2 IFIT3 IFITM2 IFITM3 IFNGR2 IGLL5 IL10RB IL15RA IL4I1 IL4R IL6ST IL7R IRAK1 IRF1 IRF7 ISG15 ISG20 JADE1 JAK2 JCHAIN JPT1 KCTD14 KHSRP KIF15 KIF18B KIF2C KIF5C KIFC1 KLF9 KLHDC7B KLHL11 KPTN LAG3 LAP3 LCP1 LDAF1 LDLR LEF1 LGALS1 LGALS3BP LGALS9 LILRB2 LMNB1 LRRC42 LRRC75A LRRN3 LSR LST1 LTB LTBP3 LY6E LY9 LYN LYPLA1 MAFB MAL MAN1A1 MARCKS MARVELD2 MBD2 MBLAC1 MCM4 MCM7 MELK METRNL MFAP3 MFSD11 MFSD6 MKI67 MOV10 MRPL12 MRPL27 MRPL28 MRPL35 MRPL39 MSC MSN MT1F MT2A MTHFD1 MTHFD2 MX1 MXD4 MYBL2 MYD88 MYDGF MYL6 MYL6B MYLIP MYO1F MZB1 MZT2B NABP2 NACA NAPA NAPSA NCAPG NCAPH NCR3 NDUFA11 NDUFA7 NDUFS6 NECTIN2 NELL2 NKG7 NLRP3 NME1 NMI NOP53 NOSIP NRROS NUCB1 OAS1 OAS2 OAS3 OASL OIP5 ORC1 ORC6 OS9 OTOF OXNAD1 P2RY14 P4HB PABPC1 PABPC4 PARP12 PARP9 PASK PBK PBXIP1 PCBP2 PCDH12 PCLAF PCMT1 PCNA PDCD4 PDHX PDIA6 PFKP PFN1 PGK1 PHF11 PHF19 PHGDH PIK3AP1 PITHD1 PKMYT1 PKN1 PLAAT4 PLAC8 PLCL1 PLEK PLK1 PLSCR1 PML PMVK PNRC1 POC1A POMP PPIB PPP1CA PPP4C PRDX4 PRDX5 PRELID1 PRKAR1A PRKRA PRMT1 PSMA1 PSMA4 PSMB1 PSMB10 PSMB2 PSMB3 PSMB6 PSMB8 PSMB9 PSMC6 PSMD8 PSME1 PSME2 PTMS PYCARD RAB38 RAB5IF RACK1 RAP1B RASGRF2 RBX1 RCAN3 RDM1 REC8 RETREG1 RFK RHOA RHOG RIC1 RNASE1 RNF181 RPL10 RPL10A RPL11 RPL12 RPL13 RPL13A RPL14 RPL15 RPL17 RPL18 RPL18A RPL19 RPL22 RPL23 RPL23A RPL24 RPL26 RPL27 RPL27A RPL29 RPL3 RPL30 RPL31 RPL32 RPL34 RPL35 RPL35A RPL36 RPL37 RPL37A RPL38 RPL39 RPL4 RPL41 RPL5 RPL6 RPL7A RPL8 RPLP0 RPLP1 RPLP2 RPN1 RPN2 RPS11 RPS12 RPS13 RPS14 RPS15 RPS15A RPS16 RPS17 RPS18 RPS19 RPS2 RPS20 RPS21 RPS23 RPS24 RPS25 RPS27A RPS3 RPS3A RPS4X RPS5 RPS6 RPS7 RPS8 RPSA RRAS2 RRM1 RRM2 RSAD2 RSL1D1 RTL8C RTP4 S100A11 SACK1D SAMD4A SASH3 SAT1 SATB1 SCO2 SCP2 SDF2 SDF2L1 SDHB SDR42E1 SECTM1 SELENOM SEPTIN4 SERPINA1 SERPINB8 SERPING1 SERTAD3 SESN1 SGO2 SH3BGRL3 SIGLEC1 SIGLEC11 SKA2 SKA3 SLAMF7 SLC16A11 SLC1A4 SLC22A17 SLC25A14 SLC25A24 SLC25A46 SLC26A11 SLC27A2 SLC29A1 SLC31A2 SLC35B3 SLC38A5 SLC43A3 SLC67A1 SLC9A9 SMCO4 SMIM43 SNX20 SNX5 SORL1 SPAG6 SPATS2L SPCS2 SPMIP8 SPOCK2 SPPL2A SQOR SRGN SRSF9 SSBP4 SSR3 ST3GAL4 ST8SIA4 STARD10 STAT1 STAT2 STMN1 STX12 SUB1 SVIP SYDE2 TADA3 TAF10 TAP1 TAP2 TAPBPL TBC1D1 TCF7 TCN2 TEDC2 TENT5A TFDP1 TGM2 TIMP2 TK1 TLE2 TMEM179B TMEM50A TMEM59 TMIGD2 TMPRSS3 TMSB10 TMSB4X TNFRSF17 TNFSF10 TOMM20 TOMM7 TOP2A TOR3A TOR4A TOX TPI1 TPM4 TPT1 TPX2 TRABD2A TRAFD1 TRIM69 TRIP13 TROAP TSEN15 TSHZ2 TSPAN2 TTC3 TTYH3 TUBA1B TUBA1C TUBB TUBB4B TXNDC17 TXNDC5 TYMP TYMS UBA52 UBALD1 UBE2C UBE2L6 UBE2T UCHL1 UQCR11 UQCRB UQCRC1 USP18 UTF1 UXT VAMP5 VRK1 VRK2 WARS1 XAF1 YIPF1 ZBTB10 ZEB2 ZNF100 ZNF33B ZNF358 ZNF540 ZNF593 ZWINT ZXDB

Column: 12977_2026_679_MOESM4_ESM.xlsx-Sheet1-Gene_symbol
Genes (666): ABI3 ABLIM2 ACAA2 ACO2 ACOT7 ACP2 ACP5 ACTA2 ACTB ADA ADA2 ADAP2 ADGRE2 ADRM1 AGPAT2 AIF1 ALG1 ALG10B ALG5 ALYREF AMIGO1 ANKRD22 ANXA2 ANXA5 AP2S1 AP4B1 APBA2 APOBEC3A APOBEC3B APOL2 ARPC3 ARPC5 ARRB1 ARSA ASF1B ASPM ATAD2 ATP1B3 ATP2A2 ATP5F1B ATP5F1C ATP5MC3 ATP5MJ AURKAIP1 B2M B4GALT2 B4GALT5 BAK1 BATF2 BCL11A BID BIRC5 BLOC1S1 BLVRA BST2 C14orf132 C1QB C1QC C2 C4orf33 C5AR1 C5AR2 CALCOCO2 CALM3 CALR CAPNS1 CASP7 CBX3 CCNA2 CCNB1 CCNB2 CCNI CCR1 CCR5 CCR7 CD2BP2 CD300A CD38 CD44 CD48 CD70 CDC20 CDC37L1 CDC45 CDC6 CDCA2 CDCA3 CDCA5 CDCA7 CDCA8 CDK1 CDKN2A CDKN3 CDT1 CENPM CENPP CENPU CENPW CEP55 CFD CFL1 CHEK1 CHI3L2 CHMP5 CHST12 CIMAP1B CIP2A CKS2 CLIC1 CLPTM1L CLTA CMPK1 CMPK2 COMMD4 COMMD5 COMMD6 COPE COPS3 COTL1 COX5A COX6A1 COX8A CRIP2 CSNK1E CSNK2B CSRP1 CTSC CTSD CTSF CTSL CXCL10 CXCR5 CYC1 CYCS DBI DDX60 DHCR7 DLGAP5 DMC1 DNAJB12 DNASE2 DRAM1 DRAP1 DTL DUSP6 DUT DYM E2F1 E2F2 EDAR EDEM2 EEF1B2 EEF1D EEF2 EEIG1 EFHD2 EIF2AK2 EIF2S3 EIF3H EIF4B ELOB EMP3 ENO1 ENSA EPHB2 EPPK1 EPSTI1 ERAL1 ETFA ETV7 EXO1 EXOC3L1 EXOSC1 EZH2 FAM32A FASLG FAU FBL FBLN5 FBXO5 FCER1A FCER1G FCGR1A FCGR3A FEN1 FERMT3 FFAR2 FLT3LG FLVCR2 FOXP1 FPR1 FPR2 FTL FUT4 FXYD5 FXYD7 G6PC3 GAPDH GATA3 GBP1 GBP2 GBP4 GBP5 GCH1 GINS2 GLUL GMNN GMPR GNB2 GNB4 GNS GRAP GRN GSDMD GSTO1 GTF3C6 GXYLT1 GZMA GZMB GZMH HDGF HELZ2 HERC5 HIGD1A HINT1 HLA-B HMGB2 HMGB3 HMMR HNRNPAB HSBP1 HSD17B10 HSP90B1 HSPA4 IDH2 IFI27 IFI27L1 IFI27L2 IFI35 IFI44 IFI44L IFI6 IFIT1 IFIT2 IFIT3 IFITM2 IFITM3 IFNGR2 IGLL5 IL10RB IL15RA IL4I1 IL4R IL6ST IL7R IRAK1 IRF1 IRF7 ISG15 ISG20 JADE1 JAK2 JCHAIN JPT1 KCTD14 KHSRP KIF15 KIF18B KIF2C KIF5C KIFC1 KLF9 KLHDC7B KLHL11 KPTN LAG3 LAP3 LCP1 LDAF1 LDLR LEF1 LGALS1 LGALS3BP LGALS9 LILRB2 LMNB1 LRRC42 LRRC75A LRRN3 LSR LST1 LTB LTBP3 LY6E LY9 LYN LYPLA1 MAFB MAL MAN1A1 MARCKS MARVELD2 MBD2 MBLAC1 MCM4 MCM7 MELK METRNL MFAP3 MFSD11 MFSD6 MKI67 MOV10 MRPL12 MRPL27 MRPL28 MRPL35 MRPL39 MSC MSN MT-CYB MT1F MT2A MTHFD1 MTHFD2 MX1 MXD4 MYBL2 MYD88 MYDGF MYL6 MYL6B MYLIP MYO1F MZB1 MZT2B NABP2 NACA NAPA NAPSA NCAPG NCAPH NCR3 NDUFA11 NDUFA7 NDUFS6 NECTIN2 NELL2 NKG7 NLRP3 NME1 NMI NOP53 NOSIP NRROS NUCB1 OAS1 OAS2 OAS3 OASL OIP5 ORC1 ORC6 OS9 OTOF OXNAD1 P2RY14 P4HB PABPC1 PABPC4 PARP12 PARP9 PASK PBK PBXIP1 PCBP2 PCDH12 PCLAF PCMT1 PCNA PDCD4 PDHX PDIA6 PFKP PFN1 PGK1 PHF11 PHF19 PHGDH PIK3AP1 PITHD1 PKMYT1 PKN1 PLAAT4 PLAC8 PLCL1 PLEK PLK1 PLSCR1 PML PMVK PNRC1 POC1A POMP PPIB PPP1CA PPP4C PRDX4 PRDX5 PRELID1 PRKAR1A PRKRA PRMT1 PSMA1 PSMA4 PSMB1 PSMB10 PSMB2 PSMB3 PSMB6 PSMB8 PSMB9 PSMC6 PSMD8 PSME1 PSME2 PTMS PYCARD RAB38 RAB5IF RACK1 RAP1B RASGRF2 RBX1 RCAN3 RDM1 REC8 RETREG1 RFK RHOA RHOG RIC1 RNASE1 RNF181 RPL10 RPL10A RPL11 RPL12 RPL13 RPL13A RPL14 RPL15 RPL17 RPL18 RPL18A RPL19 RPL22 RPL23 RPL23A RPL24 RPL26 RPL27 RPL27A RPL29 RPL3 RPL30 RPL31 RPL32 RPL34 RPL35 RPL35A RPL36 RPL37 RPL37A RPL38 RPL39 RPL4 RPL41 RPL5 RPL6 RPL7A RPL8 RPLP0 RPLP1 RPLP2 RPN1 RPN2 RPS11 RPS12 RPS13 RPS14 RPS15 RPS15A RPS16 RPS17 RPS18 RPS19 RPS2 RPS20 RPS21 RPS23 RPS24 RPS25 RPS27A RPS3 RPS3A RPS4X RPS5 RPS6 RPS7 RPS8 RPSA RRAS2 RRM1 RRM2 RSAD2 RSL1D1 RTL8C RTP4 S100A11 SACK1D SAMD4A SASH3 SAT1 SATB1 SCO2 SCP2 SDF2 SDF2L1 SDHB SDR42E1 SECTM1 SELENOM SEPTIN4 SERPINA1 SERPINB8 SERPING1 SERTAD3 SESN1 SGO2 SH3BGRL3 SIGLEC1 SIGLEC11 SKA2 SKA3 SLAMF7 SLC16A11 SLC1A4 SLC22A17 SLC25A14 SLC25A24 SLC25A46 SLC26A11 SLC27A2 SLC29A1 SLC31A2 SLC35B3 SLC38A5 SLC43A3 SLC67A1 SLC9A9 SMCO4 SMIM43 SNX20 SNX5 SORL1 SPAG6 SPATS2L SPCS2 SPMIP8 SPOCK2 SPPL2A SQOR SRGN SRSF9 SSBP4 SSR3 ST3GAL4 ST8SIA4 STARD10 STAT1 STAT2 STMN1 STX12 SUB1 SVIP SYDE2 TADA3 TAF10 TAP1 TAP2 TAPBPL TBC1D1 TCF7 TCN2 TEDC2 TENT5A TFDP1 TGM2 TIMP2 TK1 TLE2 TMEM179B TMEM50A TMEM59 TMIGD2 TMPRSS3 TMSB10 TMSB4X TNFRSF17 TNFSF10 TOMM20 TOMM7 TOP2A TOR3A TOR4A TOX TPI1 TPM4 TPT1 TPX2 TRABD2A TRAFD1 TRIM69 TRIP13 TROAP TSEN15 TSHZ2 TSPAN2 TTC3 TTYH3 TUBA1B TUBA1C TUBB TUBB4B TXNDC17 TXNDC5 TYMP TYMS UBA52 UBALD1 UBE2C UBE2L6 UBE2T UCHL1 UQCR11 UQCRB UQCRC1 USP18 UTF1 UXT VAMP5 VRK1 VRK2 WARS1 XAF1 YIPF1 ZBTB10 ZEB2 ZNF100 ZNF33B ZNF358 ZNF540 ZNF593 ZWINT ZXDB

Column: 12977_2026_679_MOESM5_ESM.xlsx-Sheet1-gene; 12977_2026_679_MOESM5_ESM.xlsx-Sheet1-gene_symbol__gene_expression
Genes (632): ABI3 ABLIM2 ACAA2 ACO2 ACOT7 ACP2 ACP5 ACTA2 ACTB ADA ADA2 ADAP2 ADGRE2 ADRM1 AGPAT2 AIF1 ALG1 ALG10B ALG5 ALYREF AMIGO1 ANKRD22 ANXA2 ANXA5 AP2S1 AP4B1 APBA2 APOBEC3A APOBEC3B APOL2 ARPC3 ARPC5 ARRB1 ARSA ASF1B ATAD2 ATP1B3 ATP2A2 ATP5F1B ATP5F1C ATP5MC3 ATP5MJ AURKAIP1 B2M B4GALT2 B4GALT5 BAK1 BATF2 BCL11A BID BIRC5 BLOC1S1 BLVRA BST2 C14orf132 C1QB C1QC C2 C4orf33 C5AR1 C5AR2 CALCOCO2 CALM3 CALR CAPNS1 CASP7 CBX3 CCNA2 CCNB1 CCNB2 CCNI CCR1 CCR5 CCR7 CD2BP2 CD300A CD38 CD44 CD48 CD70 CDC20 CDC37L1 CDC45 CDCA2 CDCA5 CDCA7 CDCA8 CDK1 CDKN2A CDKN3 CDT1 CENPM CENPP CENPU CENPW CEP55 CFD CFL1 CHEK1 CHI3L2 CHMP5 CHST12 CIMAP1B CIP2A CKS2 CLPTM1L CLTA CMPK1 CMPK2 COMMD4 COMMD5 COMMD6 COPE COPS3 COTL1 COX5A COX6A1 COX8A CRIP2 CSNK1E CSNK2B CSRP1 CTSC CTSD CTSF CTSL CXCL10 CXCR5 CYC1 CYCS DBI DDX60 DHCR7 DLGAP5 DMC1 DNAJB12 DNASE2 DRAM1 DRAP1 DTL DUSP6 DUT DYM E2F2 EDAR EDEM2 EEF1B2 EEF1D EEF2 EEIG1 EFHD2 EIF2AK2 EIF3H EIF4B ELOB EMP3 ENO1 ENSA EPHB2 EPSTI1 ERAL1 ETFA ETV7 EXO1 EXOC3L1 EXOSC1 EZH2 FAM32A FASLG FAU FBL FBLN5 FBXO5 FCER1A FCER1G FCGR1A FCGR3A FEN1 FERMT3 FFAR2 FLT3LG FLVCR2 FOXP1 FPR1 FPR2 FTL FUT4 FXYD5 FXYD7 G6PC3 GAPDH GATA3 GBP1 GBP2 GBP4 GBP5 GCH1 GINS2 GLUL GMNN GMPR GNB2 GNB4 GNS GRAP GRN GSDMD GSTO1 GTF3C6 GXYLT1 GZMA GZMB GZMH HDGF HELZ2 HERC5 HIGD1A HINT1 HLA-B HMGB2 HMMR HNRNPAB HSBP1 HSP90B1 HSPA4 IDH2 IFI27 IFI27L1 IFI27L2 IFI35 IFI44 IFI44L IFI6 IFIT1 IFIT2 IFIT3 IFITM2 IFITM3 IFNGR2 IGLL5 IL10RB IL15RA IL4I1 IL4R IL6ST IL7R IRF1 IRF7 ISG15 ISG20 JADE1 JAK2 JCHAIN JPT1 KHSRP KIF15 KIF18B KIF2C KIF5C KIFC1 KLF9 KLHDC7B KLHL11 KPTN LAG3 LAP3 LCP1 LDAF1 LDLR LEF1 LGALS1 LGALS3BP LGALS9 LILRB2 LMNB1 LRRC42 LRRC75A LRRN3 LSR LST1 LTB LTBP3 LY6E LY9 LYN LYPLA1 MAFB MAL MAN1A1 MARVELD2 MBD2 MBLAC1 MCM4 MCM7 MELK METRNL MFAP3 MFSD11 MFSD6 MKI67 MOV10 MRPL12 MRPL27 MRPL28 MRPL35 MRPL39 MSC MT1F MT2A MTHFD1 MTHFD2 MX1 MXD4 MYBL2 MYD88 MYDGF MYL6 MYL6B MYLIP MYO1F MZB1 MZT2B NABP2 NACA NAPA NAPSA NCAPG NCR3 NDUFA11 NDUFA7 NDUFS6 NECTIN2 NELL2 NKG7 NLRP3 NME1 NMI NOP53 NOSIP NRROS NUCB1 OAS1 OAS2 OAS3 OASL OIP5 ORC1 ORC6 OS9 OTOF OXNAD1 P2RY14 P4HB PABPC1 PABPC4 PARP12 PARP9 PASK PBXIP1 PCBP2 PCDH12 PCLAF PCMT1 PCNA PDCD4 PDHX PDIA6 PFKP PFN1 PHF11 PHF19 PHGDH PIK3AP1 PITHD1 PKMYT1 PKN1 PLAAT4 PLAC8 PLCL1 PLEK PLK1 PLSCR1 PML PMVK PNRC1 POC1A POMP PPIB PPP1CA PPP4C PRDX5 PRELID1 PRKAR1A PRKRA PRMT1 PSMA1 PSMA4 PSMB1 PSMB10 PSMB2 PSMB3 PSMB6 PSMB8 PSMB9 PSMC6 PSMD8 PSME1 PSME2 PTMS PYCARD RAB38 RAB5IF RACK1 RAP1B RASGRF2 RBX1 RCAN3 RDM1 REC8 RETREG1 RFK RHOA RHOG RIC1 RNASE1 RNF181 RPL10A RPL11 RPL12 RPL13 RPL13A RPL14 RPL15 RPL17 RPL18 RPL18A RPL19 RPL22 RPL23 RPL23A RPL26 RPL27 RPL27A RPL29 RPL3 RPL30 RPL31 RPL32 RPL34 RPL35A RPL36 RPL37 RPL37A RPL38 RPL4 RPL41 RPL5 RPL6 RPL7A RPL8 RPLP0 RPLP1 RPLP2 RPN1 RPN2 RPS11 RPS12 RPS13 RPS14 RPS15 RPS15A RPS16 RPS17 RPS18 RPS19 RPS2 RPS20 RPS21 RPS23 RPS24 RPS25 RPS27A RPS3 RPS3A RPS5 RPS6 RPS7 RPS8 RPSA RRAS2 RRM1 RRM2 RSAD2 RSL1D1 RTP4 S100A11 SACK1D SAMD4A SATB1 SCP2 SDF2 SDF2L1 SDHB SDR42E1 SECTM1 SELENOM SEPTIN4 SERPINA1 SERPINB8 SERPING1 SERTAD3 SESN1 SGO2 SH3BGRL3 SIGLEC1 SIGLEC11 SKA2 SKA3 SLAMF7 SLC16A11 SLC1A4 SLC22A17 SLC25A24 SLC25A46 SLC26A11 SLC27A2 SLC29A1 SLC31A2 SLC35B3 SLC43A3 SLC67A1 SLC9A9 SMCO4 SMIM43 SNX20 SNX5 SORL1 SPATS2L SPCS2 SPMIP8 SPOCK2 SPPL2A SQOR SRGN SRSF9 SSBP4 SSR3 ST3GAL4 ST8SIA4 STARD10 STAT1 STAT2 STMN1 STX12 SUB1 SVIP SYDE2 TADA3 TAF10 TAP1 TAP2 TAPBPL TBC1D1 TCF7 TCN2 TEDC2 TENT5A TFDP1 TGM2 TIMP2 TK1 TLE2 TMEM179B TMEM50A TMEM59 TMIGD2 TMPRSS3 TMSB10 TNFRSF17 TNFSF10 TOMM20 TOMM7 TOP2A TOR3A TOR4A TOX TPI1 TPM4 TPT1 TPX2 TRABD2A TRAFD1 TRIM69 TRIP13 TROAP TSEN15 TSHZ2 TSPAN2 TTC3 TTYH3 TUBA1B TUBA1C TUBB TUBB4B TXNDC17 TXNDC5 TYMP TYMS UBA52 UBALD1 UBE2C UBE2L6 UBE2T UCHL1 UQCR11 UQCRB UQCRC1 USP18 UTF1 VAMP5 VRK1 VRK2 WARS1 XAF1 YIPF1 ZBTB10 ZEB2 ZNF100 ZNF33B ZNF358 ZNF540 ZWINT
